Paper: PMC5470581
Gene lists read by software from the paper's tables and supplementary files (Rummagene). Names were converted to human gene symbols, whatever the organism studied; row order is not kept.

Column: peerj-05-3452-s005.docx-0-Northern_populations_6
Caption: Descriptive statistics for the soil variables of the northern populations.Descriptive statistics for the 27 soil variables of the northern populations. SD, standard deviation; *, uncorrelated variables determined by Principal Component Analysis (PCA); bold, most important variables for the separation of populations  Click here for additional data file
Genes (6): ATP5PF, F2, F3, F5, F7, F9

Column: peerj-05-3452-s006.docx-0-Southern_populations_6
Caption: Descriptive statistics for the soil variables of the southern populations.Descriptive statistics for the 27 soil variables of the southern populations. SD, standard deviation; *, uncorrelated variables determined by Principal Component Analysis (PCA); bold, most important variables for the separation of populations  Click here for additional data file
Genes (5): ATP5PF, F2, F3, F7, F9
